Paper: PMC9369739
Source: Rummagene, which extracts columns of genes from supplementary tables. Genes are given as human symbols even where the study used another organism, and not in the table's order.

Column: materials-15-05222.nxml--State
Caption: of complexes 1H, 1Me, 1tBu, 2 and 3 are reported in Table 1 and **Table 2**  S0 to Sn transition energies (ADF) Eabs (eV), absorption wavelengths λabs (in nm) and oscillator strengths (f) of [Cu(I) (phen-R2)2]+ complexes 2 and 3S1S2S3S4S5S6S7S8S9S10S11S12S13S14S15S16S17S18S19S20S21S22S23S24S25
Genes (13): PSMD1 RPS13 RPS15 RPS16 RPS17 RPS18 RPS19 RPS20 RPS21 RPS23 RPS24 RPS25 RPS5
